Paper: PMC12710272
Source: Rummagene, which extracts columns of genes from supplementary tables. Genes are given as human symbols even where the study used another organism, and not in the table's order.

Column: IRNF_A_2598179_SM8295.docx-1-Causal_gene
Genes (5): CEP83, INVS, NPHP1, NPHP3, TTC21B
